Paper: PMC7746806
Gene lists read by software from the paper's tables and supplementary files (Rummagene). Names were converted to human gene symbols, whatever the organism studied; row order is not kept.

Column: fnmol-13-603409.nxml--Gene_name
Caption: in this study. Primers were acquired from Eurofins Genomics and sequences are shown in **Table 1**  Primers used for quantitative PCR (qPCR) experimentNPYY2ACTBGAPDHHPRTRPLI3AYWHAS
Genes (5): GAPDH NPY HPRT1 SFN ACTB
